Paper: PMC4700584
Source: Rummagene, which extracts columns of genes from supplementary tables. Genes are given as human symbols even where the study used another organism, and not in the table's order.

Column: 40478_2015_269_MOESM3_ESM.xls-Sheet1-Table_S3_ddPCR_primer_and_probe_design
Genes (7): BCOR, FGFR1, MYC, PIK3CA, ATRX, ACVR1, H3-3A
